Paper: PMC13575048
Source: Rummagene, which extracts columns of genes from supplementary tables. Genes are given as human symbols even where the study used another organism, and not in the table's order.

Column: 11357_2025_1962_MOESM4_ESM.xlsx-Sheet1-Supplemental_Table_3_The_information_of_15_common_genes
Genes (15): ANK3 BMP2 CD44 COL15A1 CRTAC1 GLIS3 GPRC5A IER3 IL1R1 INHBA NBL1 PAPSS2 SOD2 TMSB4X TNC
